Paper: PMC12530597
Source: Rummagene, which extracts columns of genes from supplementary tables. Genes are given as human symbols even where the study used another organism, and not in the table's order.

Column: pone.0334456.s001.xlsx-S1_Table_6-Unnamed_9
Genes (852): AARS1, ABCC10, ABHD15, ABHD17C, ACAD10, ACADVL, ACBD4, ACE, ACP1, ACP2, ADARB1, ADCY3, ADCY9, ADGRB2, ADGRB3, ADK, ADO, ADPGK, AFF1, AGBL2, AGBL4, AGT, AHR, ALDH2, ALDOA, ALKAL2, AMIGO3, AMT, ANAPC4, ANKDD1B, ANKK1, ANKRD13B, ANKRD31, ANKS1A, APC, APEH, APOA1, APOA4, APOA5, APOBR, APOC3, ARF1, ARFGEF2, ARHGAP1, ARHGAP42, ARHGAP9, ARID1A, ARL13B, ARL14EP, ARPC1A, ARPC1B, ARPP21, ARVCF, ASPHD1, ATG13, ATG4C, ATP2A1, ATP2B1, ATP5MC1, ATP5MF, ATP5MF-PTCD1, ATXN2, ATXN2L, AUTS2, AXIN1, B3GALT2, BABAM2, BAG5, BAZ1B, BBS4, BCKDK, BCL7C, BDNF, BLK, BMAL1, BMP8A, BMPR1B, BNIPL, BOLL, BPTF, BRAP, BRINP3, BSN, BTBD7, BTBD9, BUD13, BUD31, C12orf76, C1GALT1, C1QTNF4, C1orf146, C1orf167, C8orf74, CABCOCO1, CACNA1C, CACNA1D, CACNB2, CACYBP, CADM1, CADM2, CADPS, CALCRL, CALN1, CAMKV, CAMTA1, CAPZA2, CAST, CASZ1, CBX5, CCDC121, CCDC171, CCDC33, CCL19, CCNE1, CCNE2, CCS, CD19, CDC27, CDC42SE1, CDC73, CDH13, CDHR4, CDKAL1, CELF1, CENPA, CENPE, CEP170, CEP68, CERS5, CERT1, CETP, CFL1, CHD4, CHDH, CHMP3, CHP1, CILP2, CISD2, CKAP5, CKB, CLCN6, CLDN7, CLN3, CMIP, CNOT12, CNTFR, COA8, COG4, COMT, COPZ1, COPZ2, CORO1A, CORO6, COX4I2, CPA1, CPA4, CPLX3, CPNE4, CPSF4, CPSF6, CRB2, CREB3L1, CRIP3, CRIPT, CRTAC1, CRTC1, CSK, CSMD1, CSRNP3, CSTPP1, CTBP2, CTDNEP1, CTF1, CTNNA2, CTSW, CUX2, CWF19L2, CWH43, CYP11A1, CYP1A2, CYTH1, DAG1, DALRD3, DCAF16, DCAF7, DCAKD, DCUN1D4, DCUN1D5, DDB2, DDX19A, DDX19B, DEFB134, DENND1A, DGKG, DGKZ, DHODH, DHRS11, DHX38, DLG2, DLG4, DMXL2, DNAI1, DNAJC1, DNAJC11, DNAJC5G, DNMT3A, DOC2A, DOCK7, DPYD, DPYSL5, DRD2, DVL2, DYNC2H1, E2F3, EBF1, EBF2, ECE2, EDEM3, EFCAB5, EFEMP2, EFNA5, EFR3B, EIF2B4, EIF4A1, ELAVL4, ELP5, EML2, ENHO, ENO4, ENPEP, ENTPD6, EP400, ERBB3, ERI1, ERP29, ETV5, EVI5, EXOC4, F2, FADS1, FADS2, FADS3, FAIM2, FAM131A, FAM180B, FAM219A, FAT3, FBXL17, FBXL19, FBXO36, FCSK, FEN1, FES, FGD4, FGF5, FHL5, FIBCD1, FIBP, FIMP1, FNBP4, FNDC4, FOSL1, FREM1, FRYL, FTO, FURIN, FUS, FUT2, FXR2, GAB2, GABPB2, GALNT2, GALNTL6, GALT, GAPVD1, GATA4, GCKR, GCNT4, GDPD3, GET3, GGNBP2, GGT7, GIP, GIPR, GIT1, GLI1, GLRX2, GMPPB, GNAI3, GNAT2, GPATCH3, GPN1, GPN2, GPR4, GPR61, GPRC5B, GPX1, GRAMD2A, GRID1, GRK4, GTF2I, GTF3C2, GUCY1A1, GUK1, HAUS8, HCK, HCN4, HECTD4, HEXIM1, HEY2, HGFAC, HHAT, HIC1, HIGD2B, HIP1, HIRIP3, HIVEP2, HM13, HMBS, HNF4G, HNRNPA1, HOXC4, HOXC5, HOXC6, HP, HPR, HSD17B12, HSF5, HSPA4, HYDIN, HYI, ICAM5, IFT172, IGF1R, IGF2BP1, IL11RA, IL1A, IL1B, IL27, IL34, INO80, INO80E, INPP4B, INSR, INTS8, IP6K1, IPO9, IQCH, IRAK1BP1, ITGAL, ITGAX, ITIH4, ITPKA, IZUMO1, JAKMIP3, JARID2, JMJD1C, JPH2, KANK2, KAT5, KAT8, KBTBD4, KCNB2, KCNIP4, KCNJ12, KCNK3, KCNK4, KCTD13, KDF1, KDM2B, KDM4B, KDM6B, KIF24, KIF5A, KIT, KLC1, KLF16, KLF7, KLHL21, KLHL26, KLHL8, KRTCAP3, LAMA2, LAT, LAYN, LCORL, LHFPL2, LIN7C, LINGO2, LMAN1L, LMAN2, LMOD1, LOXL4, LPAR5, LPL, LRFN2, LRP1B, LRP4, LRRC10B, LRRC27, LRRC66, LSP1, LTK, LYZ, MACF1, MADD, MAML3, MAMSTR, MANBA, MAP2K5, MAP3K3, MAP6D1, MAPK3, MARK3, MAST4, MAZ, MCC, MCPH1, MDFIC, MDK, MECOM, MED21, MEF2C, MEGF11, MET, MFHAS1, MKLN1, MLIP, MLLT10, MLLT11, MLXIPL, MON1A, MPDU1, MPI, MPPED2, MPV17, MRM1, MRPL28, MSANTD1, MSL2, MSRA, MST1, MST1R, MTCH2, MTHFR, MTMR9, MTSS2, MVP, MXD3, MYBPC3, MYL4, MYO16, MYO1E, MYO9A, MYO9B, MYRF, NAA25, NAA38, NAALADL1, NARS2, NAV1, NCALD, NCAPG, NCK1, NCKAP5L, NDUFA13, NDUFAF1, NDUFAF6, NDUFS3, NEGR1, NEK10, NFAT5, NFATC2IP, NGF, NICN1, NIM1K, NMT1, NOC3L, NOP14, NOS3, NPAS1, NPC1, NPIPB8, NPPA, NPR3, NQO1, NR0B2, NR1H3, NRBF2, NRBP1, NRXN1, NRXN3, NSRP1, NSUN3, NTM, NUDC, NUP160, NUPR1, NUSAP1, OCIAD1, OIP5, OLA1, OPCML, OR4B1, OR4C12, OR4C5, OR4X1, OR5B3, OR5D13, OR5J2, OR5T2, OR8J3, OS9, OVOL1, P2RX3, P4HA2, PABPC4, PACRG, PACSIN2, PACSIN3, PAFAH1B2, PAGR1, PARP6, PATJ, PBX4, PCCB, PCDH15, PCDH9, PCIF1, PCNX3, PCSK7, PDAP1, PDE10A, PDE1A, PDE8B, PDIA2, PDLIM4, PDPR, PDS5B, PDZRN4, PEAK1, PGPEP1, PHACTR1, PHACTR3, PHB1, PHETA1, PHF13, PHIP, PHKG2, PHOSPHO1, PIGV, PINX1, PKHD1, PKM, PKP4, PLAGL2, PLCB1, PLCB3, PLCE1, PLCL1, PLEKHH3, PLPP3, PLTP, PMFBP1, PODXL, POFUT1, POLK, POM121C, POMC, POU6F2, PPFIA3, PPM1G, PPM1K, PPP1R13B, PPP2R3A, PPP4C, PRELID1, PRKD1, PRKN, PROS1, PRRC2C, PRRT2, PRSS3, PRSS36, PRSS53, PRSS8, PSMC3, PSTPIP1, PTCD1, PTPMT1, PTPN11, PTPRD, PTPRJ, PURG, PYDC1, R3HCC1L, RAB1A, RAB5B, RABEP2, RABGAP1, RANBP17, RAPSN, RASGRF1, RASIP1, RBM14, RBM14-RBM4, RBM4, RBM4B, RBM5, RBM6, RC3H2, RCC1L, REEP3, REEP5, RELA, RERE, REXO1, RFT1, RFTN2, RGS12, RHOA, RHOQ, RIMKLB, RIOK3, RMC1, RNASEH2C, RNF103, RNF103-CHMP3, RNF123, RNF34, RNF43, RO60, RORA, RP1L1, RPH3A, RPTOR, RSRC1, RTF1, RTN1, RTN4, RTN4RL1, SAE1, SAV1, SBF2, SBK1, SCAMP2, SCN9A, SDCBP, SDCCAG8, SEC16B, SEMA3F, SEMA6C, SENP3, SENP8, SEPSECS, SETD1A, SEZ6L2, SF3B3, SFMBT1, SGCB, SGCZ, SGF29, SH2B1, SH2B3, SH3YL1, SHBG, SHISA4, SIDT2, SIK2, SIK3, SKIDA1, SKOR1, SLC14A2, SLC22A4, SLC22A5, SLC22A7, SLC2A2, SLC2A4, SLC35D4, SLC35F6, SLC35G2, SLC39A13, SLC4A10, SLC4A1AP, SLC4A7, SLC6A4, SLC9B1, SLC9B2, SMG6, SNF8, SNX10, SNX17, SNX32, SORBS1, SOX5, SOX6, SOX7, SPATA18, SPATA31H1, SPHKAP, SPI1, SPNS1, SPOCK1, SPTBN2, SRCAP, SRP19, SRR, SSBP2, SSH2, SSPN, ST3GAL2, STAG1, STK32C, STX19, STX1B, STX4, SULT1A1, SULT1A2, SUOX, SUPT7L, SVEP1, SWI5, SYNCRIP, SZT2, TAGLN, TAL1, TAOK2, TBC1D24, TBL2, TBR1, TBX6, TCEA2, TCTA, TDRD1, TENM2, TERF2, TEX10, TEX29, TFAP2B, TFPI, THAP3, TLCD3B, TMEM106B, TMEM116, TMEM161B, TMEM219, TMEM258, TMEM59L, TNFSF12, TNFSF12-TNFSF13, TNFSF13, TNIK, TNKS, TNNT3, TNRC6A, TNRC6B, TRAF3, TRAFD1, TRAIP, TRAP1, TRHR, TRIB1, TRIM49B, TRIM54, TRIM64C, TRIM66, TRIM72, TRIP12, TRMT61A, TRPM3, TRPS1, TSC22D2, TSKU, TSPAN3, TTC12, TTC36, TTLL6, TUFM, TXNL4B, UBA7, UBALD1, UBE2D3, UBE2Z, UBXN2B, UCHL5, UCKL1, UFL1, ULK3, UMOD, UNC5C, UNC79, USP1, USP35, USP36, USP38, VCL, VKORC1, VPS11, VWA2, WDR83, WIPF1, WNK1, WNT2B, WNT3A, WNT9A, WRN, WWP2, XKR6, XRCC3, YEATS2, YEATS4, YJEFN3, ZAR1, ZBED8L, ZBTB10, ZBTB20, ZBTB26, ZBTB46, ZBTB48, ZBTB6, ZBTB7A, ZC3H4, ZCCHC4, ZCCHC7, ZDHHC18, ZFP91, ZFYVE21, ZKSCAN5, ZMIZ1, ZNF10, ZNF268, ZNF280D, ZNF318, ZNF335, ZNF408, ZNF423, ZNF443, ZNF512, ZNF536, ZNF646, ZNF652, ZNF655, ZNF668, ZNF689, ZNF747, ZNF768, ZNF785, ZNF789, ZNF831, ZNHIT3, ZPR1, ZZEF1

Column: pone.0334456.s001.xlsx-S1_Table_7-Unnamed_13; pone.0334456.s001.xlsx-S1_Table_8-Unnamed_5
Genes (321): ABHD17C, ADARB1, ADCY3, ADCY9, ADGRB3, ADK, ADRB1, AGBL4, AMN, ANAPC4, ANGPTL4, ANKS1A, APOB, APOC3, ARHGAP42, ARNT2, ARPP21, BABAM2, BBS4, BMAL1, BMP8A, BNC2, BPTF, BRSK2, BRWD1, BUD13, C12orf76, C1GALT1, CABCOCO1, CACNA1C, CACNA1D, CACNA1I, CADM2, CALN1, CAMTA1, CASZ1, CCDC148, CCDC171, CCDC33, CCNE1, CDC27, CDH13, CDKL1, CEP68, CETP, CFAP70, CHDH, CLCN6, CMIP, CNOT12, CNTFR, COBLL1, COG4, CPA1, CPNE4, CRB2, CRTAC1, CRTC1, CSGALNACT1, CSK, CTSW, CUX2, CWH43, CYTH1, DACH1, DCAF7, DEFB136, DELE1, DGKG, DNAI1, DNAJC5, DOCK7, DYNC2H1, E2F3, EBF1, EBF2, EDEM3, ENPEP, ERI1, EXD1, EXD3, EXOC4, EXT1, FAIM2, FAM186A, FARP1, FBN2, FBXL17, FES, FGF5, FHL5, FOXP2, FREM1, FTO, FUS, FUT2, FXR2, GALNT2, GATA2, GCKR, GIP, GIPR, GLRX2, GNAT2, GRID1, GRK4, GTF2I, GUCY1A1, HGFAC, HIVEP2, HIVEP3, HOXC4, HSD17B12, HSPA4, HTR4, HYDIN, IGF1R, IGF2BP1, IKZF4, IL1B, IL34, INKA2, INPP5A, INSR, INTS10, IPO9, JMJD1C, JPH2, KCNB2, KCNH2, KCNJ12, KCNK3, KCNK5, KDM2B, KIF26A, KIT, KLF14, KLF7, KLHL27, LCORL, LFNG, LINGO1, LINGO2, LOXL4, LPAR5, LPL, LRFN2, LRP1B, LYZ, MAGI2, MAML3, MAP2K5, MAP4, MAP6D1, MAPK8IP1, MARK3, MC4R, MCC, MDGA2, MECOM, MET, MEX3A, MLLT10, MLXIPL, MPPED2, MSRA, MST1R, MTCH2, MVP, MYBPC3, MYO19, MYO1E, MYO9B, NAA38, NAALADL1, NAT2, NCALD, NCOA7, NDUFAF6, NEGR1, NEO1, NFIB, NLGN1, NLRC3, NMT1, NOS3, NPC1, NPNT, NPR3, NPTX1, NQO1, NR1H3, NRXN1, NRXN3, NTM, NTNG1, NUDC, NUP160, OLA1, OPRL1, OR5T1, PACS1, PANK4, PAQR5, PATJ, PAX2, PCCB, PCNX1, PDE1A, PDIA2, PDS5B, PGPEP1, PHF13, PIP4K2B, PKD1L3, PKHD1, PKN2, PLCB1, PLCB3, PLCE1, PLCL1, PLEKHG1, PLTP, PML, POC5, PODXL, POFUT1, POM121C, POMC, POU6F2, PPFIA3, PRKD1, PRKN, PTPN11, PURG, QRICH1, RABEP2, RASA2, RELN, RERE, RGS12, RNF123, RNF214, RORA, RPTOR, RTN4, RTN4RL1, RXFP2, SAE1, SBF2, SDCCAG8, SEC16B, SERPINI1, SH2B3, SH3YL1, SIK3, SKAP1, SLC22A5, SLC2A2, SLC4A10, SLC9B1, SLITRK6, SMG6, SNRNP70, SNX10, SORBS1, SOX5, SOX6, SPHKAP, SSH2, STX1B, SVEP1, SWAP70, SYT14, TANGO2, TAOK2, TCP11, TDRD1, TEX29, THADA, TLCD3B, TMEM18, TNRC6A, TNRC6B, TRHR, TRIB1, TRIM35, TRIM48, TRIM66, TRIP12, TRPS1, TSC22D2, TTC12, UBE2L5, UBXN2B, UHRF1, UNC5C, UNC79, UTP4, VEGFA, VRK2, WAPL, WNK1, WNT2B, XKR6, ZAP70, ZBTB35, ZBTB46, ZC3H4, ZCCHC7, ZFAND2A, ZMYM2, ZNF280D, ZNF318, ZNF423, ZNF490, ZNF536, ZNF831, ZPR1, ZRANB1, ZZEF1

Column: pone.0334456.s001.xlsx-S1_Table_10b-Unnamed_1
Genes (544): ABCA3, ABCC10, ABCF3, ABHD17C, ABRAXAS2, ACE, ACP2, ACP3, ACTR1B, ACVR2A, ADARB1, ADCY3, ADO, AFMID, AKR1A1, ALG3, ALKAL2, ANAPC4, ANAPC7, ANGPTL7, ANKMY2, ANKRD46, APOE, AQP9, ARFRP1, ARHGAP17, ARHGAP26, ARHGAP42, ARHGEF18, ARHGEF7, ARL13B, ARL14EP, ARMC6, ARNT2, ATG9B, ATP1B2, ATP2B1, ATP5MC1, ATP5MF, ATP5PB, ATXN2, AUTS2, AXIN1, BABAM2, BACE1, BAIAP2, BBC3, BCL6B, BEND5, BLOC1S3, BMAL1, BNIP3, BNIP3L, BORA, BTBD10, C11orf58, C17orf100, C1D, C1GALT1, C1QTNF4, C1orf53, C1orf74, CABP1, CALCRL, CAMKMT, CASP7, CASZ1, CBX5, CCNB2, CCNE2, CCNI2, CELF1, CENPS, CENPX, CEP170, CEP41, CEP68, CERKL, CETP, CHCHD1, CHDH, CHERP, CHMP3, CHP1, CHPF2, CHST12, CINP, CIRSR, CISD2, CITED2, CKM, CLCN6, CLGN, CMIP, CNEP1R1, CNOT12, CNTFR, COG8, COMMD3, COMT, CREB1, CRK, CRTC1, CSDE1, CSK, CSTPP1, CTSW, CWC22, CWF19L2, CX3CL1, CYP1A1, DACT3, DCAF12, DCAF16, DCAF7, DCLRE1A, DCP1A, DCUN1D4, DDB2, DDX19B, DDX46, DENND1A, DHFR2, DHPS, DHX38, DLG4, DMXL2, DNAJB11, DNAJC10, DNAJC11, DNAJC13, DNM2, DNMT3A, DOCK7, DPY19L4, DPYD, DPYSL2, DPYSL4, DRAP1, DUSP19, DUSP6, DYNC2H1, E2F3, EBF1, ECE2, EDEM3, EEF1A2, EEF1B2, EEFSEC, EFHC1, EFNA5, EGR2, EIF2B4, EIF4A1, ENTPD1, ERAP1, ERI1, ETV5, EXOC4, EXOSC6, FAAP20, FAH, FAM169A, FAM53B, FANCL, FASTK, FBXO4, FES, FHL5, FIBP, FRZB, FTL, FTO, FUT2, FZD5, GABARAP, GCHFR, GDAP1, GDF15, GDF9, GGNBP2, GIPR, GIT1, GLTP, GNA12, GON7, GOSR2, GPER1, GPN2, GPR153, GRIN3A, GTF2B, GTF2IRD2, GUCY1A1, HAUS8, HECA, HELLS, HEY2, HHAT, HINT1, HINT3, HIVEP3, HM13, HMBS, HMGB1, HNRNPA1, HOOK2, HOXC4, HP, HSPA4, HSPE1, IGF2, IL1RN, INPP5A, INTS10, INTS8, IPO9, IRAK1BP1, IRF1, IRS1, ITPK1, ITPRID2, JMJD1C, JOSD2, JUND, KANK2, KANK3, KBTBD4, KDM2B, KDM3A, KDM4B, KIAA2013, KIF1B, KIT, KLF16, KLF3, KLHDC10, KLHL26, KXD1, KYAT3, LAG3, LFNG, LIN7C, LMOD1, LMTK1, LOXL4, LPL, LRP12, LRPPRC, LYSMD2, MACF1, MAD1L1, MADD, MAMSTR, MAP3K1, MAP3K9, MARCHF2, MARK3, MASP2, MAST3, MCM3, MDFIC, MDH2, MDK, METTL21A, MIIP, MLXIPL, MOB4, MOCS1, MPV17L2, MRPL3, MRPL41, MRPS9, MRTFA, MSL2, MST1R, MTCH2, MTMR11, MTMR9, MVK, MYCBP, MYL4, MYNN, MYO1F, MYO9B, N4BP1, NAA38, NCALD, NCK1, NCKAP1, NCKAP5L, NCOA1, NDUFA13, NDUFAF6, NFAT5, NHLRC2, NIBAN1, NIM1K, NMNAT1, NMT1, NOC3L, NOL11, NPAS1, NPAT, NPC1, NPIPB6, NPPB, NR2F1, NR3C1, NRBF2, NRBP1, NSMF, NSUN3, NUDCD1, NUPR1, OLA1, OPA3, ORAI1, PAFAH1B2, PAQR8, PCCB, PCDH1, PCM1, PCMT1, PCNX1, PCSK7, PDIA2, PELI1, PER3, PET100, PEX10, PGS1, PHB1, PHF13, PHF5A, PINX1, PKN2, PLAU, PLCG2, PLEKHA7, PLOD1, PLTP, PMAIP1, PODXL, POLH, POP4, PPM1G, PPM1M, PPP1R13B, PPP1R3B, PPP2R2A, PRDM8, PRELID3B, PREPL, PRKAR2A, PRMT6, PRPF40B, PRRC1, PRRC2C, PSIP1, PSMC3, PSMG1, PSMG3, PSPC1, PSTPIP1, PTBP2, PTCD1, PTGIR, PTK2B, PTPRS, PWWP2B, PYM1, R3HCC1L, RAB5B, RABGAP1, RAC3, RAD51, RAMAC, RAPSN, RASA2, RBBP6, RBM4, RBM6, RC3H2, RCAN3, RCN1, REEP3, REEP5, RELA, RERE, REXO1, RFC1, RFTN2, RFX5, RGS19, RMC1, RNF141, RNF145, RNF20, RNF34, RPTOR, RSRC1, RTN4, SAMTOR, SAXO4, SBF2, SCUBE3, SELENOP, SENP2, SEPTIN5, SERPINI1, SETBP1, SF3B2, SF3B3, SFMBT1, SGCB, SH2B1, SH2D4A, SH3BP2, SH3YL1, SHPK, SIDT2, SIGMAR1, SIPA1, SIX5, SKOR1, SLC16A6, SLC17A7, SLC20A1, SLC2A1, SLC35C1, SLC35F6, SLC35G2, SLC35G5, SLC4A7, SLN, SMARCA5, SMARCE1, SNAPC1, SNRPD2, SNX10, SOCS3, SOCS7, SOS2, SOX4, SOX7, SP3, SPATA25, SPDYE5, SPINDOC, SRR, SRRM1, SSH2, STK24, STRBP, STRIP2, SUB1, SVBP, SYCP2, SYPL2, TAGLN, TAOK2, TBC1D12, TCEA2, TCF12, TERF1, TEX10, TEX29, TFAP4, TFPI, THADA, THAP3, TIMM22, TLR1, TMEM161B, TMEM168, TMEM18, TMEM225B, TMEM267, TNNI1, TNNT3, TNRC6A, TP53INP1, TRAP1, TRIM33, TRIM35, TRIP12, TRMT61A, TRPS1, TSKU, TSPAN13, TSPAN3, TSSK6, TTC39B, TTL, TXNRD2, TYW1B, UBAP1, UBE2D3, UBE2E3, UBE2G1, UBE2Z, UBR5, UBR7, UFL1, UQCRH, UQCRQ, URI1, USP34, USP38, UTP4, VAC14, VDAC2, VEGFA, VEGFB, VPS4A, WASHC5, WDR81, WIPF1, YAE1, YEATS4, ZBED8L, ZBTB46, ZC3HC1, ZCCHC7, ZDHHC18, ZEB2, ZFAND2A, ZFP64, ZFP91, ZFYVE28, ZMYND19, ZNF19, ZNF318, ZNF408, ZNF572, ZNF652, ZNF668, ZNF709, ZNF76, ZNF771, ZNG1B, ZPR1, ZZEF1

Column: pone.0334456.s001.xlsx-S1_Table_10b-Unnamed_3
Genes (543): ABCA3, ABCC10, ABCF3, ABHD17C, ABRAXAS2, ACE, ACP2, ACP3, ACTR1B, ACVR2A, ADARB1, ADCY3, ADO, AFMID, AKR1A1, ALG3, ALKAL2, ANAPC4, ANAPC7, ANGPTL7, ANKMY2, ANKRD46, APOE, AQP9, ARFRP1, ARHGAP17, ARHGAP26, ARHGAP42, ARHGEF18, ARHGEF7, ARL13B, ARL14EP, ARMC6, ARNT2, ATG9B, ATP1B2, ATP2B1, ATP5MC1, ATP5MF, ATP5PB, ATXN2, AUTS2, AXIN1, BABAM2, BACE1, BAIAP2, BBC3, BCL6B, BEND5, BLOC1S3, BMAL1, BNIP3, BNIP3L, BORA, BTBD10, C11orf58, C17orf100, C1D, C1GALT1, C1QTNF4, C1orf53, C1orf74, CABP1, CALCRL, CAMKMT, CASP7, CASZ1, CBX5, CCNB2, CCNE2, CCNI2, CELF1, CENPS, CENPX, CEP170, CEP41, CEP68, CERKL, CETP, CHCHD1, CHDH, CHERP, CHMP3, CHP1, CHPF2, CHST12, CINP, CISD2, CITED2, CKM, CLCN6, CLGN, CMIP, CNEP1R1, CNOT12, CNTFR, COG8, COMMD3, COMT, CREB1, CRK, CRTC1, CSDE1, CSK, CSTPP1, CTSW, CWC22, CWF19L2, CX3CL1, CYP1A1, DACT3, DCAF12, DCAF16, DCAF7, DCLRE1A, DCP1A, DCUN1D4, DDB2, DDX19B, DDX46, DENND1A, DHFR2, DHPS, DHX38, DLG4, DMXL2, DNAJB11, DNAJC10, DNAJC11, DNAJC13, DNM2, DNMT3A, DOCK7, DPY19L4, DPYD, DPYSL2, DPYSL4, DRAP1, DUSP19, DUSP6, DYNC2H1, E2F3, EBF1, ECE2, EDEM3, EEF1A2, EEF1B2, EEFSEC, EFHC1, EFNA5, EGR2, EIF2B4, EIF4A1, ENTPD1, ERAP1, ERI1, ETV5, EXOC4, EXOSC6, FAAP20, FAH, FAM169A, FAM53B, FANCL, FASTK, FBXO4, FES, FHL5, FIBP, FRZB, FTL, FTO, FUT2, FZD5, GABARAP, GCHFR, GDAP1, GDF15, GDF9, GGNBP2, GIPR, GIT1, GLTP, GNA12, GON7, GOSR2, GPER1, GPN2, GPR153, GRIN3A, GTF2B, GTF2IRD2, GUCY1A1, HAUS8, HECA, HELLS, HEY2, HHAT, HINT1, HINT3, HIVEP3, HM13, HMBS, HMGB1, HNRNPA1, HOOK2, HOXC4, HP, HSPA4, HSPE1, IGF2, IL1RN, INPP5A, INTS10, INTS8, IPO9, IRAK1BP1, IRF1, IRS1, ITPK1, ITPRID2, JMJD1C, JOSD2, JUND, KANK2, KANK3, KBTBD4, KDM2B, KDM3A, KDM4B, KIAA2013, KIF1B, KIT, KLF16, KLF3, KLHDC10, KLHL26, KXD1, KYAT3, LAG3, LFNG, LIN7C, LMOD1, LMTK1, LOXL4, LPL, LRP12, LRPPRC, LYSMD2, MACF1, MAD1L1, MADD, MAMSTR, MAP3K1, MAP3K9, MARCHF2, MARK3, MASP2, MAST3, MCM3, MDFIC, MDH2, MDK, METTL21A, MIIP, MLXIPL, MOB4, MOCS1, MPV17L2, MRPL3, MRPL41, MRPS9, MRTFA, MSL2, MST1R, MTCH2, MTMR11, MTMR9, MVK, MYCBP, MYL4, MYNN, MYO1F, MYO9B, N4BP1, NAA38, NCALD, NCK1, NCKAP1, NCKAP5L, NCOA1, NDUFA13, NDUFAF6, NFAT5, NHLRC2, NIBAN1, NIM1K, NMNAT1, NMT1, NOC3L, NOL11, NPAS1, NPAT, NPC1, NPIPB6, NPPB, NR2F1, NR3C1, NRBF2, NRBP1, NSMF, NSUN3, NUDCD1, NUPR1, OLA1, OPA3, ORAI1, PAFAH1B2, PAQR8, PCCB, PCDH1, PCM1, PCMT1, PCNX1, PCSK7, PDIA2, PELI1, PER3, PET100, PEX10, PGS1, PHB1, PHF13, PHF5A, PINX1, PKN2, PLAU, PLCG2, PLEKHA7, PLOD1, PLTP, PMAIP1, PODXL, POLH, POP4, PPM1G, PPM1M, PPP1R13B, PPP1R3B, PPP2R2A, PRDM8, PRELID3B, PREPL, PRKAR2A, PRMT6, PRPF40B, PRRC1, PRRC2C, PSIP1, PSMC3, PSMG1, PSMG3, PSPC1, PSTPIP1, PTBP2, PTCD1, PTGIR, PTK2B, PTPRS, PWWP2B, PYM1, R3HCC1L, RAB5B, RABGAP1, RAC3, RAD51, RAMAC, RAPSN, RASA2, RBBP6, RBM4, RBM6, RC3H2, RCAN3, RCN1, REEP3, REEP5, RELA, RERE, REXO1, RFC1, RFTN2, RFX5, RGS19, RMC1, RNF141, RNF145, RNF20, RNF34, RPTOR, RSRC1, RTN4, SAMTOR, SAXO4, SBF2, SCUBE3, SELENOP, SENP2, SEPTIN5, SERPINI1, SETBP1, SF3B2, SF3B3, SFMBT1, SGCB, SH2B1, SH2D4A, SH3BP2, SH3YL1, SHPK, SIDT2, SIGMAR1, SIPA1, SIX5, SKOR1, SLC16A6, SLC17A7, SLC20A1, SLC2A1, SLC35C1, SLC35F6, SLC35G2, SLC35G5, SLC4A7, SLN, SMARCA5, SMARCE1, SNAPC1, SNRPD2, SNX10, SOCS3, SOCS7, SOS2, SOX4, SOX7, SP3, SPATA25, SPDYE5, SPINDOC, SRR, SRRM1, SSH2, STK24, STRBP, STRIP2, SUB1, SVBP, SYCP2, SYPL2, TAGLN, TAOK2, TBC1D12, TCEA2, TCF12, TERF1, TEX10, TEX29, TFAP4, TFPI, THADA, THAP3, TIMM22, TLR1, TMEM161B, TMEM168, TMEM18, TMEM225B, TMEM267, TNNI1, TNNT3, TNRC6A, TP53INP1, TRAP1, TRIM33, TRIM35, TRIP12, TRMT61A, TRPS1, TSKU, TSPAN13, TSPAN3, TSSK6, TTC39B, TTL, TXNRD2, TYW1B, UBAP1, UBE2D3, UBE2E3, UBE2G1, UBE2Z, UBR5, UBR7, UFL1, UQCRH, UQCRQ, URI1, USP34, USP38, UTP4, VAC14, VDAC2, VEGFA, VEGFB, VPS4A, WASHC5, WDR81, WIPF1, YAE1, YEATS4, ZBED8L, ZBTB46, ZC3HC1, ZCCHC7, ZDHHC18, ZEB2, ZFAND2A, ZFP64, ZFP91, ZFYVE28, ZMYND19, ZNF19, ZNF318, ZNF408, ZNF572, ZNF652, ZNF668, ZNF709, ZNF76, ZNF771, ZNG1B, ZPR1, ZZEF1

Column: pone.0334456.s001.xlsx-S1_Table_10c-Unnamed_2
Genes (157): ABHD17C, ACE, ACP2, ACTR1B, ADO, ALKAL2, ANAPC4, APOE, ARHGAP42, ARL13B, ARL14EP, ATP2B1, ATP5MC1, BABAM2, BACE1, BMAL1, BTBD10, C1GALT1, C1QTNF4, CASZ1, CCNB2, CELF1, CEP41, CEP68, CETP, CHDH, CLCN6, CMIP, CNEP1R1, COG8, COMT, CSK, CSTPP1, CTSW, CYP1A1, DCAF16, DCAF7, DCUN1D4, DDX19B, DHFR2, DLG4, DMXL2, DNAJC11, DOCK7, DPYD, DPYSL4, E2F3, EDEM3, ERAP1, ETV5, EXOC4, FAM169A, FES, FTO, GTF2IRD2, HEY2, HIVEP3, HM13, HMBS, HOXC4, ID1, IGF2, INPP5A, IPO9, IRAK1BP1, ITPK1, JMJD1C, KDM2B, KDM3A, KDM4B, KIT, KLF16, KLF3, KLHL26, LMOD1, LPL, MACF1, MADD, MARCHF2, MLXIPL, MOB4, MRTFA, MSL2, MYL4, MYO9B, NAA38, NCALD, NCK1, NCKAP5L, NFAT5, NIBAN1, NMT1, NPAS1, NSUN3, OLA1, ORAI1, PAFAH1B2, PCCB, PCSK7, PHB1, PHF13, PINX1, PLTP, PMAIP1, PPP1R3B, PSIP1, PSTPIP1, PYM1, R3HCC1L, RAB5B, RAPSN, RC3H2, RELA, RFTN2, RMC1, RNF34, RPTOR, RSRC1, RTN4, SERPINI1, SH3YL1, SIDT2, SIPA1, SKOR1, SLC35F6, SLC4A7, SNX10, SPDYE5, SSH2, TBC1D12, TEX10, TEX29, TLR1, TMEM161B, TMEM225B, TMEM267, TNNT3, TRAP1, TRIP12, TRPS1, TSKU, TTC39B, TTL, UBE2E3, UBE2Z, UFL1, USP38, UTP4, VEGFB, VPS4A, YEATS4, ZC3HC1, ZFP91, ZMYND19, ZNF19, ZNF652, ZPR1
